Paper: PMC4247387
Gene lists read by software from the paper's tables and supplementary files (Rummagene). Names were converted to human gene symbols, whatever the organism studied; row order is not kept.

Column: aging-06-856-s002.docx-0-Gene; aging-06-856.nxml--Gene
Caption: and 23 proteins exhibit positive and negative correlation with age, respectively (Tab. 1 and **Tab. S1**)
Genes (41): ANXA4, ANXA5, ANXA6, AP2A1, AP2A2, ARHGEF2, BASP1, CALM1, CAP1, CAPNS1, CCT6A, CLTB, DDX1, DDX3X, DHX15, DNAJC3, EHD2, H2AC1, HSPA1A, HSPA2, IGF2R, MYL6, NMT1, NQO1, PPP1R7, PSMD1, PSMD14, REXO2, RPS29, RPS5, RPS6, RTCB, RTRAF, S100A16, SHMT2, SRSF9, STOM, SYNPO2, TCP1, THBS1, TWF2

Column: aging-06-856-s002.docx-6-Gene_Symbol
Caption: and 23 proteins exhibit positive and negative correlation with age, respectively (Tab. 1 and **Tab. S1**)
Genes (112): ABCG5, ACADM, ADGRF3, ADGRG4, AKAP7, AKT1S1, AMN1, AP3M1, AQP8, C16orf90, C19orf25, C1QTNF1, CCDC18, CD163, CDADC1, CEACAM19, CEACAM4, CHRNB3, CISD1, CKLF, CPNE1, CT55, CYP26A1, DCTN3, DDX59, DHH, DRG1, DXO, EEF1AKMT1, EIF4A3, EZHIP, FAH, FEZ2, FITM1, FSAF1, GBGT1, GC, GLYATL2, GOLGA8A, GRIK5, HLA-DQB1, HMX1, INO80E, ITGAE, JUND, KLHL6, KRTAP3-1, KRTAP5-10, L3MBTL4, LCE3A, LGALSL, LOXHD1, LRRC27, LRRC3C, LYPD4, MAGEA4, MAML2, MAPK8, MUSK, NKX2-1, OR6C2, PABPC1L2B, PAGE4, PCSK6, PDCD10, PDCL, PDK2, PFDN4, PGLYRP2, PHKA2, PPDPF, PRAMEF6, PRKAA2, PROM2, PSMC1, RFPL4A, RHOQ, RIMS3, S100G, SAMD3, SCT, SERPINB10, SETDB2, SLC15A2, SLC1A2, SLC22A8, SLC4A1AP, SLCO1A2, SMPD1, SNX4, SORCS1, STARD10, STRA8, STX18, SUPT6H, TAAR6, TAF6, TEX101, TFF1, THNSL2, TMA7, TRAF1, UBQLN4, UGP2, UNC5CL, VGLL1, ZC3H8, ZNF430, ZNF558, ZNF707, ZNF71, ZSWIM2

Column: aging-06-856-s002.docx-7-Gene_Name
Caption: and 23 proteins exhibit positive and negative correlation with age, respectively (Tab. 1 and **Tab. S1**)
Genes (155): ADGRL2, AGO2, ANK1, ANKH, APC, ARHGEF12, ARL5A, ATP2B3, ATP7A, ATRX, BAG5, BCAT1, BCL2L2, BCL6B, BPTF, BTAF1, CCNYL1, CCP110, CDH13, CDS2, CLDN12, CNTN3, CORO2A, CPEB4, CSF1, CTTNBP2NL, DEK, EGLN2, ENPP1, EREG, FAM13B, FAM169A, FBXO31, FERMT2, FHIP1B, FIBIN, GABRB3, GK3, GLIS3, GOPC, GPATCH8, GRIK2, GUCY1A1, HSPA8, INHBB, INO80, IRF1, KDM5C, KIAA0319L, KIAA1549, KLF4, LANCL2, LIMS1, LMTK2, LRP1B, LRRC10B, LRRC8D, LRRFIP1, LRRTM2, MAP3K9, MAST3, MBNL3, MBTD1, MCF2L, MCL1, MED15, METAP1, MLEC, MOSPD1, MTOR, NANOS1, NCKIPSD, NDRG2, NEXMIF, NFIB, NOS1AP, NOX4, NPTXR, NR1D2, NUDT21, PABIR2, PANX2, PDE3B, PDE5A, PEX5L, PI4K2B, PIK3C2A, PIK3CD, PLA2G6, PNOC, PRKCD, PRKCSH, PSD3, PSMD7, PTAR1, PTPRE, RAB35, RAB40B, RAB5B, RAD21, RALGAPA2, RBAK, RBPMS2, RET, RPS6KA1, RTF1, SACM1L, SCN2B, SCN9A, SEMA6A, SERTAD2, SHOC2, SIX4, SKP1, SLC10A7, SLC16A6, SLC19A2, SLC26A3, SLC38A2, SMOC2, SNAP25, SOCS4, SPART, SSX2IP, STRN, TAC1, TACC2, TBPL1, TCF20, TMBIM6, TMEM151B, TMEM168, TMEM71, TNFAIP3, TNFRSF21, TNRC6B, TNS1, TPRG1L, TRAF3, TRPM7, TRPS1, TSPYL2, UBE2B, UFL1, UQCC1, USP46, WEE1, WNK1, WSB1, ZBTB39, ZBTB4, ZBTB43, ZC3H7B, ZNF711, ZNF83
